Gene lists read by software from the paper's tables and supplementary files (Rummagene). Names were converted to human gene symbols, whatever the organism studied; row order is not kept.

Genes (47): ACTB CD40 GAPDH LILRA2 HLA-DMA IFNLR1 BTN3A2 BTN3A3 CXCL12 CXCL16 CX3CR1 IL1B CCL21 CCL2 RPL37A CCR7 IPO8 LILRA6 SLAMF7 SNW1 CXCL2 C3AR1 IFNGR1 CXCR4 EBI3 BTN3A1 CCRL2 CXCL1 PUM1 LILRB4 CD24 C5AR1 ULBP2 CCNB2 ADGRE2 IL1A AHR ADGRF5 LAMP3 TREM1 FCAR CD44 IL1R1 TLR5 CCN3 TNFRSF21 LILRB3
Column: mmc2.xlsx-Deltagene_assays-Target; mmc2.xlsx-Deltagene_assays-Gene_Symbol

Genes (45): CXCL12 CCL21 LAMP3 C3AR1 CD44 CXCL2 IL1R1 GAPDH LILRA2 C5AR1 ADGRE2 RPL37A IL1A FCAR IFNLR1 TREM1 CXCL16 IPO8 CX3CR1 SNW1 CCL2 IL1B IFNGR1 AHR TLR5 HLA-DMA TNFRSF21 ACTB CXCL1 BTN3A3 EBI3 CXCR4 BTN3A2 CD24 SLAMF7 ULBP2 CCR7 LILRB3 CCRL2 CCN3 CD40 PUM1 BTN3A1 CCNB2 LILRB4
Column: mmc2.xlsx-qPCR_24H-Gene; mmc2.xlsx-qPCR_48H-Gene

Genes (44): CD40 C3AR1 C5AR1 ACTB CCL2 ADGRE2 CCL21 HLA-DMA SNW1 ULBP2 CD24 IL1A CD44 IPO8 BTN3A1 IFNGR1 IL1R1 IFNLR1 TREM1 BTN3A2 CX3CR1 CCNB2 CXCL1 CXCL12 TNFRSF21 CCRL2 EBI3 GAPDH CXCL16 CXCL2 LILRB4 IL1B LILRB3 CCN3 BTN3A3 PUM1 CXCR4 RPL37A AHR TLR5 LILRA2 LAMP3 SLAMF7 FCAR
Column: mmc2.xlsx-qPCR_72H-Gene

Paper: PMC11490883
